Paper: PMC9925963
Source: Rummagene, which extracts columns of genes from supplementary tables. Genes are given as human symbols even where the study used another organism, and not in the table's order.

Column: JEV2-12-12304-s010.xlsx-Sheet1-Unnamed_1
Caption: EV‐mRNAs were also detected in human uEV (Figures 6 and 7, Tables S8 and **S9**)  Supplementary information  Click here for additional data file
Genes (816): SUSD6 ANKRD36C PPP2R5C CELSR2 MTA2 IDH3A BRIX1 BRMS1L RPN2 LPAR1 PHF11 CCBE1 CAV1 RNF8 RHBDF2 MACF1 NCLN PRPS1 MCC CZIB VCL RAC2 AP1B1 SHC1 HEXB PRPF19 TUBG1 EXOSC10 COL1A1 MICOS10 FKBP1A MFAP2 DDX39B ST3GAL1 LRP10 GLG1 SRC FLG TNFRSF10D RGS12 ALDH6A1 BACE1 PNMA6E NBPF9 ARFRP1 TTYH3 BCAR3 HMGA1 GPX3 CTSB NXF3 POLR1A ARNT ZNF608 ERBIN LIMCH1 ANPEP TYMS SELENOW CPAP ATP1B3 ATRNL1 BID DNAJB4 DNAH17 CALM3 TLCD5 MBD5 UBAC1 CFL2 CALR OTUB1 PRMT2 URB1 CLIP3 ZNG1A HPRT1 PLXNB2 H2BC14 TRIOBP PLSCR4 TPM2 TJP2 COPS7A HABP4 PLIN2 DPYSL3 INPP5D LOX FGF1 RCN3 PLEKHB2 ITGB3 SKP1 LMF2 NR2F2 WSB1 DDR2 FAM162A NDRG3 POLR1G PTMS SH3PXD2A FAM120C ARF4 CEP120 ARHGAP23 USP12 PAM MAPK12 HSP90B1 NFKBIE VCAN BTBD3 RHOD H2BC6 UACA GTSE1 RNF40 PDLIM5 NUCB1 CD93 RBM3 RNMT FBXO25 TPP1 POLR3G DVL3 SNX32 LTBP2 RGS4 TIMP2 ARLN ARHGAP22 LAMB1 DAP MYH10 NNT ATP5F1A ZNF385A OPTN ITGAM LRP5 FUNDC2 ANTXRL RPS6KA2 MARK2 NTN4 ATOX1 PDZD11 TCEAL4 XRCC1 CHST3 ZNF75A ARIH2 ARPC3 MAZ TTC7B TRPM4 EHBP1L1 SYT11 PATL1 AFG3L2 TMEM158 GLUL CLPTM1 SEC61G MID2 NFX1 MLF1 MFGE8 MRFAP1L1 TENM4 C1R MEDAG ENAH TNFRSF9 ORMDL3 FAM219A ATP10D ATP2C1 TBC1D4 TSPYL2 RHOQ ZNHIT6 ARFGEF2 STIP1 SPEN ADGRL4 CD44 SHROOM4 SYNPO FKBP10 GOLM1 SF3A1 TXNIP PTK7 MMP7 BRMS1 DCTN3 WDR75 GLI2 RAB22A ZNF740 PTBP2 SRGN HCLS1 TGFB1 RBFA DAG1 CEP104 ACER3 GDAP2 ANKRD52 PABPC1 NUDT2 TOX2 PLBD2 CEP290 NEFM REEP2 ORC4 CLSTN2 ATRX OSBP TNC PPP1R37 WNK4 HOMER2 ITGAL PLAT FADS1 RMND1 FIBCD1 LARP1 BSG TRIM25 VEGFB APOE FKBP5 IVNS1ABP ECE1 KDM3A RASSF2 PPIP5K2 EP300 ALDH1L2 RABGAP1L PLEKHG4B ELP2 S100A11 DYNC2I1 RSRC2 ABCA2 LIFR YWHAH PDIA3 RPS27A ARMC10 HLA-C LDOC1 GTF3A DDIT3 TPRG1L HDAC9 TCF3 ZNF205 ABCD4 SEC14L1 ZNF211 RAP2A MRS2 SMURF2 SFN NOTCH2 MOCS2 CEP170B PIM3 OARD1 DRP2 POSTN DYRK2 MTURN POLR3H L3MBTL3 PRNP DYRK1A BEAN1 ISOC2 ICE1 PPM1F TRIB3 HTRA1 ITGA5 TNK2 PCYT1A RASD1 RARRES2 PACS1 KDM2A DRAXIN DAZAP1 INO80D CYTH3 ITPR3 SLC7A5 EPHB2 ERCC2 NDUFS6 NOSIP ABI3BP JPH2 STAT4 DOCK6 ANKRD36 RAD23A PCNX2 SEC61A1 MYL9 FGFR1 CDK6 MTIF3 CAV2 PGAM1 CIC FYCO1 UROS GANAB PTPRS SLC7A14 NEDD4L SHOX2 PIK3CD FEN1 APOL6 DYSF AKT2 HYCC2 RBM18 SUGP2 ESYT1 GABARAPL2 RPL7L1 DCAF6 INPPL1 RPL11 C5orf22 FBLN5 ZNF580 DLG1 VPS50 VAPB GNG4 PYROXD2 SPARC TSPAN17 B2M SLC1A5 LRP11 TYK2 FN1 LZTFL1 HLA-B RANBP1 SP2 IMPACT CRIM1 SLC3A2 IGFBP3 GMFB FADS2 TMEM248 SLC48A1 GPN1 ABAT KRT19 DPP4 ASH1L BTG3 DCAF17 GTF2F1 RALGDS FOXP4 EFEMP1 STARD10 SIPA1 OSBP2 CDKN1C MAP3K14 AFAP1 CD109 AKAP13 ABHD13 SHANK3 CCT5 RND3 SNCG RAB9A GOLIM4 SUN2 ARHGAP45 ERG BDNF RGS10 PINK1 SLC41A2 RHEX UBE4B RAB1A ZMIZ1 IL32 PACS2 FAH PDIA4 CELSR1 CYGB VPS13A CREB3L1 CHPF PCMTD2 CCDC127 EPHA2 PSMF1 RAB31 CYB5R3 DEPP1 IFNGR2 RAD1 MCAM MYBBP1A GNAI1 GABARAPL1 CDH10 HCFC1 SBNO1 LGALS3BP ADAM12 LMBRD2 CCNC FAM168A HSPA12A CPLANE1 NFRKB WDR26 LOXHD1 HIP1 OTULINL LAMC3 NIPBL PAIP2B PARVB RNF20 EGFR GGH ZNF568 RPL34 HSPA4L QSOX1 TLE5 SMTN WDR70 TFRC LRP1 TXNL1 LCP1 XPC COBLL1 NDUFC1 STK11 FDFT1 SYNGR2 P3H2 TSKU H2AX ABHD17A AARS1 PDGFB HDAC5 CHMP3 NME7 LPCAT1 ZNF506 CBX6 FGD1 MAP1LC3A POLR2A MAFK KANK1 KLHL30 SAMD4A NPC1 ID1 MRPL57 NAP1L1 TCEAL3 LAMC1 NECAB3 SMAD3 RNF26 ANKMY1 TMEM132A PRKAG1 PROCR KIF3B CLK1 DOP1B CYP27A1 NRCAM PNRC1 TENT4A CLPTM1L ECI2 PGD XRRA1 SEC63 OST4 APLF PLEKHN1 S100A1 COLGALT1 NAA10 CPT1A TAF7 LTBP1 SCARA3 PON2 ATP2A2 CSNK2A1 TGFBI SEMA7A CUL4B DDX11 CES2 CCDC34 ECPAS ASPH PLXNA1 DYNLT3 CTTNBP2NL LUM MRPS30 CCDC117 ENG DHX37 GNPDA1 YTHDC1 NOTCH1 RNASEH2B LAMP1 RIMS4 BAG3 AP3D1 PCNT PPIB MED16 HRAS CREBBP SCYL1 TEAD3 LAMB3 KLC2 ZNF544 EDN1 GLMP TTC33 CRELD2 RRP1B RPL35A PDCD6 NFIC DLD YAP1 ENDOD1 MARS1 TNNT1 DRAM1 OXCT1 FRMD8 NES TMEM63B BAG6 CDCP1 MPHOSPH10 RNF213 SMAP2 NEXN MRPS23 PGM2L1 RPUSD3 ADAM19 CDC25B MMP24OS ENTPD7 TMEM9 SFXN2 COX7A2L IGF1R C1QL1 LIX1L SDHA UFM1 TNFRSF10C CD55 SPOCK1 ATP1A1 BEX1 SMOC1 SMYD3 STYXL1 IPO5 TMEM123 MARCHF6 SRD5A1 NABP1 NRP1 OSMR ARGLU1 SFMBT1 DIXDC1 WWTR1 ZNF780B COL6A1 FKBP9 FBLN1 ITGA11 PAIP1 CDC42BPG ADAMTS12 TNIK PAK1 IRF6 FILIP1L ALDH1B1 TMSB4X R3HDM2 SORT1 SULT1C4 BMAL2 MTPAP GGT5 CADM3 TMEM259 ELOVL6 SNTA1 G6PD NCOR2 GRK2 RPS6KA1 ANKRD11 EPAS1 RARS1 IL33 SLC12A7 MLLT1 DONSON UBALD2 RHOB NADK2 MYT1 GMEB2 NPEPPS CPSF1 PREPL DDX23 MUS81 RPL22 TNFAIP2 AK4 SIRT2 RPAP2 CA12 SRRM2 TP53BP2 CTNNBIP1 NUDT3 EWSR1 EML1 ITGA2 THBS2 PDE4DIP STK38 ATP1B1 AREG CALCOCO2 TARS1 CMBL NADK SOCS5 IFI27 PSTPIP2 BASP1 CNDP2 EIF4G1 PACC1 ASCC2 TACC1 SUCLA2 PKIG DHCR24 GPNMB PHGDH DNAJC21 ELL2 FNTA H1-10 DNM2 ATP2B1 TXNDC17 CASZ1 MPP1 ADGRG1 ANKRD12 SERPINB7 CEP250 BIRC6 RICTOR LAPTM5 ALG3 THY1 ARHGAP4 MSL3 ARRDC4 TGM2 FBRS RBM38 PIAS4 RCAN1 CETN2 MYO5B PDE8A CSF1 NUMA1 PEX6 TMEM14B CHCHD7 ATP6V0D1 PPP1R3C OMA1 YPEL5 CTSA RPL22L1 RPL26 CTNNBL1 GFPT1 NHSL3 RRBP1 CAMSAP1 TAF1 GOLPH3 GIT1 PDPN ALDH7A1 RBM17 PPP1R3F NFKBIZ KLHL12 MELTF WBP2 UBE2L6 OTULIN IFITM3 MMP14 FGD6 ARHGDIB GDF15 BCL9L NTN1 EXOC3 CDH13 PTBP3 SAC3D1 SERPINH1 ETFB BTBD6 ATXN2L SCP2 MAN2B1 CDK5RAP2 INTS13 STMN3 NDUFA8 PIM2 TEAD1 DROSHA RRAD PURA DUSP14 TMEM243 MARCKSL1 BRD9 CKAP5 RNF11 DHRS3 PXDN MMP24 JOSD1 MAMDC4 LMNA GTPBP4 TMEM183A RTN3 MOK CEP112 PRKAA1 VASN SSRP1 GNAI3 NKIRAS2 ZBTB46 FMN2 SPINDOC KCTD12 ADO LAMA4 PRRC2A RELN

Column: JEV2-12-12304-s010.xlsx-Sheet1-Unnamed_2
Caption: EV‐mRNAs were also detected in human uEV (Figures 6 and 7, Tables S8 and **S9**)  Supplementary information  Click here for additional data file
Genes (818): PACS1 ASH1L TSPYL2 SEC61G CLIP3 RELN CTTNBP2NL SPOCK1 TAF7 DDR2 MTPAP TNFRSF9 DRAM1 ECI2 ZNF506 NPC1 BRIX1 MMP24OS TYMS CZIB MMP14 BRMS1 CAMSAP1 CAV1 XRCC1 APOE PHGDH RMND1 PHF11 C1R RICTOR OMA1 COBLL1 LPAR1 LTBP1 PNRC1 DHRS3 NHSL3 TAF1 POLR1A DHCR24 MYL9 PGAM1 YTHDC1 BTBD6 MTIF3 TGFBI INTS13 SDHA TNFAIP2 RRP1B YPEL5 GABARAPL1 ATP10D WBP2 CCDC127 P3H2 NBPF9 PIM2 LAPTM5 ISOC2 H2AX PDPN AFAP1 NFX1 BID CDH10 RANBP1 G6PD OTULINL TYK2 ELL2 CYGB MCC SELENOW HDAC9 NTN1 IFNGR2 TCEAL4 SHOX2 ABHD17A HYCC2 DIXDC1 RAD1 LAMB1 TENT4A PLXNA1 DDX11 SEC63 GFPT1 DYNLT3 LRP1 FGFR1 CALM3 PATL1 NADK2 LOX LAMA4 RAD23A DCTN3 PPP1R3F BAG3 CKAP5 ADO UBE2L6 SULT1C4 ECE1 MED16 SYNGR2 RBM3 DROSHA NECAB3 RAC2 SFMBT1 WNK4 ATP1A1 ARHGAP45 FADS1 IDH3A GLMP GNG4 CEP250 TP53BP2 NDUFS6 RAB1A RBFA SYT11 TNK2 CEP104 DEPP1 MPHOSPH10 SPINDOC TMEM259 MEDAG TUBG1 PABPC1 MARCHF6 ITGAL DOCK6 FMN2 PRNP CSF1 PTK7 PAIP1 ZNF780B PEX6 NFIC DAG1 CUL4B VASN STIP1 VCL ARLN ZNF580 HOMER2 GLG1 DDX23 SERPINH1 BRD9 RPL35A RGS12 SEC61A1 SMYD3 CD109 SIRT2 MFAP2 NEDD4L PRPS1 STK11 GPN1 MPP1 PIAS4 TXNIP RPS27A NME7 RRBP1 NFRKB DOP1B CCT5 TRIOBP PCNX2 PRKAA1 SRRM2 NUDT2 CHCHD7 PAM EXOC3 SLC48A1 PCMTD2 STYXL1 ADAMTS12 BSG AP1B1 HEXB NCLN MARK2 EML1 SOCS5 TXNL1 CHPF RAP2A ALDH6A1 MT-ND2 TNIK WDR70 FNTA SMOC1 DYRK2 MFGE8 ZNF385A PAIP2B DNAH17 PXDN FKBP9 PDIA4 ESYT1 CDK6 RPN2 VPS13A SHANK3 MELTF MAPK12 GTF2F1 RIMS4 LRP5 ADAM19 SNCG APLF SEMA7A CDCP1 EIF4G1 ARRDC4 NUCB1 MMP7 ZNG1A NTN4 HCFC1 SEC14L1 ANTXRL ASPH MAN2B1 CREB3L1 ARPC3 DCAF6 MRPS30 ATRNL1 PPIP5K2 SLC7A5 MT-ND1 RNF213 CFL2 C1QL1 FYCO1 PAK1 ALDH1L2 PGM2L1 ZNF608 YWHAH SAMD4A MSL3 EP300 AKAP13 ARHGDIB DYRK1A THBS2 SMTN S100A1 RCAN1 PLXNB2 CEP112 PYROXD2 CD55 ADGRL4 MAMDC4 AFG3L2 PLBD2 RHEX BCAR3 PROCR MLF1 TOX2 KCTD12 TMEM243 OPTN MOCS2 COL1A1 SRD5A1 FILIP1L GGH IFITM3 RAB31 SCYL1 MRFAP1L1 STARD10 FKBP5 KLC2 BACE1 OTULIN RASSF2 ITGB3 ENTPD7 LCP1 PIK3CD FADS2 GTPBP4 ERCC2 REEP2 PDCD6 CTSA PACC1 PLEKHN1 TSKU L3MBTL3 LMNA MAP3K14 ALG3 CPAP QSOX1 SRGN SUN2 MTA2 ZNF568 WDR26 CSNK2A1 RHOQ UACA SNTA1 CES2 LDOC1 DDX39B TMEM123 MARS1 LAMP1 PLAT RBM17 CDK5RAP2 LAMB3 PURA TTC33 ARMC10 TLCD5 SMAP2 TRIB3 AARS1 NR2F2 POLR2A KLHL30 UROS SAC3D1 USP12 ARNT FIBCD1 ANKRD36 NPEPPS CBX6 RNMT BRMS1L ZNF544 GNAI3 STMN3 FEN1 ENAH AK4 NFKBIZ LZTFL1 SCARA3 DDIT3 VAPB RARS1 CADM3 PDLIM5 CPT1A HPRT1 PPP2R5C HIP1 PPM1F LAMC3 OARD1 URB1 RCN3 ATP1B1 ALDH1B1 INPP5D SFN PNMA6E SHC1 FGD6 STK38 GMEB2 TACC1 MARCKSL1 DYNC2I1 FDFT1 TMEM132A ANKRD36C EXOSC10 FBLN5 ITGA5 CDH13 CIC XRRA1 FBRS LGALS3BP ITGA2 NOSIP EDN1 RBM38 RPS6KA1 SUGP2 RPL22 PLEKHG4B POLR3H ASCC2 GPX3 KDM3A OTUB1 SCP2 VPS50 NADK CREBBP CCNC NAP1L1 SYNPO ADAM12 POLR3G ERBIN ELP2 RPUSD3 ARF4 NUMA1 CTSB PACS2 RBM18 BASP1 DLD SLC12A7 TXNDC17 CLSTN2 ZBTB46 CRIM1 NXF3 NDRG3 SHROOM4 KIF3B RPL7L1 TMEM14B CHST3 KRT19 ARGLU1 ICE1 SSRP1 ANKRD12 COLGALT1 INO80D CCBE1 GANAB RPL26 NDUFA8 ZNF75A MLLT1 GIT1 TMEM9 SLC41A2 PRRC2A KANK1 CD93 TGM2 ENDOD1 MUS81 PSTPIP2 BAG6 DRP2 CHMP3 PDIA3 ECPAS BIRC6 TGFB1 ATP6V0D1 MRS2 PON2 GPNMB MYBBP1A CEP120 RAB22A IL33 PRRC2B TMEM248 ENG LMBRD2 RPS6KA2 EHBP1L1 FBLN1 MCAM MYH10 TNC THY1 DNAJB4 DPYSL3 LIFR HLA-B R3HDM2 ARFGEF2 SMURF2 COPS7A BTBD3 HABP4 TRPM4 HTRA1 MBD5 TNNT1 SPARC DAZAP1 EFEMP1 CDKN1C NRP1 PGD NEFM LRP11 LAMC1 ST3GAL1 MAZ CALCOCO2 AREG SORT1 PARVB FOXP4 RTN3 TSPAN17 BTG3 NCOR2 IFI27 HRAS ATP2B1 FAM120C OXCT1 DCAF17 CCDC117 KDM2A RALGDS GGT5 GMFB ANKRD52 SLC7A14 KLHL12 H2BC6 MTURN ERG DVL3 IGFBP3 VCAN GOLM1 NOTCH1 CNDP2 TCEAL3 TEAD1 CYP27A1 ARFRP1 MAP1LC3A TMEM63B FAM168A LTBP2 TPM2 HSP90B1 RPL11 RARRES2 ARHGAP23 LIMCH1 CDC42BPG CYTH3 MID2 HDAC5 EGFR TFRC RNF8 BDNF PTMS DAP ANKMY1 SRC ATRX UBE4B GNPDA1 PKIG ATP2A2 FRMD8 ITGAM PSMF1 SMAD3 PIM3 DONSON PLEKHB2 GLI2 GLUL TPP1 GRK2 IPO5 IMPACT SLC3A2 PDE8A RNF20 SFXN2 MRPS23 DYSF TTC7B TLE5 CLK1 CALR PDGFB NAA10 DLG1 EPHA2 CD44 CYB5R3 S100A11 HSPA4L TRIM25 GTSE1 NIPBL RSRC2 STAT4 JPH2 ELOVL6 BMAL2 NDUFC1 ADGRG1 TPRG1L PREPL DUSP14 BEX1 ARHGAP22 YAP1 FLG IVNS1ABP TMEM183A RPL22L1 ITGA11 RHOD FAM219A NKIRAS2 GDAP2 UFM1 MMP24 AP3D1 PLIN2 TBC1D4 DHX37 VEGFB ORMDL3 GOLIM4 ABCD4 GTF3A CTNNBIP1 RNF26 PRMT2 NUDT3 TARS1 NNT CTNNBL1 LMF2 SIPA1 CAV2 WWTR1 RNASEH2B ZNHIT6 SUSD6 APOL6 HMGA1 RRAD LIX1L INPPL1 TMEM158 MICOS10 NFKBIE LRP10 SH3PXD2A AKT2 SUCLA2 COX7A2L FBXO25 LARP1 TMSB4X WDR75 SF3A1 PTPRS DRAXIN BCL9L FKBP10 LOXHD1 OSBP2 ZNF740 ACER3 DNM2 FN1 NES PDZD11 CMBL TJP2 TEAD3 ABCA2 ANPEP RPAP2 FGF1 OST4 HLA-C UBALD2 SKP1 ABHD13 IGF1R SNX32 ZNF205 DNAJC21 EWSR1 PLSCR4 FGD1 NEXN PDE4DIP FKBP1A TNFRSF10D GDF15 OSMR ORC4 IRF6 TENM4 FAM162A H2BC14 B2M ANKRD11 ALDH7A1 GNAI1 PRPF19 ATXN2L SPEN EPAS1 ATP1B3 FAH NOTCH2 PCYT1A H1-10 C5orf22 FUNDC2 CETN2 TIMP2 ATP2C1 SERPINB7 HCLS1 NRCAM CEP170B ARIH2 ITPR3 POLR1G MYT1 PCNT SLC1A5 PTBP3 CEP290 MRPL57 CDC25B CASZ1 ETFB RNF40 COL6A1 MYO5B RGS4 LUM ATOX1 ZNF211 ABI3BP ARHGAP4 OSBP MOK PPIB WSB1 RHBDF2 RNF11 LPCAT1 CELSR1 NABP1 JOSD1 ZMIZ1 TTYH3 SBNO1 PTBP2 ATP5F1A RND3 RASD1 RHOB ABAT CLPTM1 BEAN1 SP2 XPC RAB9A TCF3 RABGAP1L MT-ND3 CLPTM1L PPP1R37 MACF1 MAFK PPP1R3C GOLPH3 GABARAPL2 RPL34 UBAC1 EPHB2 CELSR2 PINK1 PRKAG1 CPSF1 CCDC34 CRELD2 CPLANE1 TNFRSF10C RGS10 DPP4 IL32 HSPA12A CA12

Column: JEV2-12-12304-s012.xlsx-Proteins_no_GEC-name
Caption: Figure S1 and 13, 8, 4 and 15 enriched EV proteins (Figure 6, Tables **S6**)  Supplementary information  Click here for additional data file
Genes (21): CRIM1 CSTA TNFRSF11B KRT14 PSMB2 CLSTN2 HNRNPUL2 LMNB2 PPP1CB C3 CKM EEF1G ERP44 SNED1 PLBD2 PPP1CA HEXB NUMA1 BASP1 CTHRC1 CUL2

Column: JEV2-12-12304-s011.xlsx-RNA_GEC-Unnamed_0
Caption: S3; Figure S1, 80, 391, 218 and 132 enriched EV mRNAs (Tables S4 and **S5**)  Supplementary information  Click here for additional data file
Genes (435): TEAD1 RND3 ARNT MMP24OS PLEKHB2 PRPS1 TIMP2 C1R IL33 PLEKHN1 GDF15 ENAH NDUFC1 CTTNBP2NL TSPYL2 CPT1A CLPTM1L DRAXIN RAB31 CUL4B RAC2 TMEM259 ITGB3 FKBP1A POLR2A HLA-C CCDC127 ATP2C1 NKIRAS2 FYCO1 COL6A1 POLR3G INTS13 VASN TSPAN17 MLF1 JPH2 MEDAG PPP1R3F GTPBP4 STK38 CETN2 CES2 PAIP1 ZNG1A MAP3K14 TPP1 XRCC1 MAPK12 RNF40 ADAMTS12 EHBP1L1 INPP5D ARMC10 VAPB CDK6 SAC3D1 FAM162A GOLIM4 NUCB1 LAMC1 MARS1 YPEL5 ARRDC4 NADK2 R3HDM2 SEC61A1 ZMIZ1 NFIC EXOC3 OSBP2 TMSB4X DAG1 TRPM4 PCMTD2 ARHGDIB FIBCD1 TCF3 PARVB GOLPH3 ZNF544 NUDT2 FAM120C MMP24 MRPS23 H2BC6 FMN2 KANK1 SYNGR2 PXDN ITGA2 SLC48A1 PNRC1 EPHA2 EPHB2 MAN2B1 PPM1F LIFR CHCHD7 ESYT1 TNC ASPH IL32 SEMA7A OSMR BSG NFX1 CALCOCO2 FKBP9 OARD1 ECE1 GLMP ATXN2L UBALD2 TRIM25 CASZ1 NES BTBD3 RBM3 PNMA6E MCAM FOXP4 CYGB HCLS1 TAF7 QSOX1 STIP1 DNAJB4 MAFK GANAB FBXO25 OPTN CLPTM1 GTF3A ABHD17A DRAM1 ABCA2 DLG1 ITPR3 LAMA4 LOXHD1 TPM2 LGALS3BP NABP1 HCFC1 DYNC2I1 ARFRP1 LAMC3 EPAS1 SDHA NNT PDZD11 ITGAL FGD1 GPN1 TFRC SELENOW TARS1 TGFBI BTG3 PGAM1 CCDC117 PACS1 URB1 HRAS RGS10 RNMT NTN1 CMBL THBS2 ZNHIT6 GOLM1 ITGAM GLG1 GABARAPL1 POLR3H KCTD12 FGF1 ANKRD12 PLXNB2 NR2F2 RMND1 SERPINH1 NAA10 AARS1 ATOX1 ENG NUMA1 OXCT1 WDR70 NOTCH2 CLK1 TXNL1 MTIF3 IGF1R CDK5RAP2 PLSCR4 FILIP1L RAB9A CREBBP EML1 RBFA PDIA4 SLC12A7 BAG6 FDFT1 CEP120 PLXNA1 TNNT1 AKAP13 SLC41A2 DVL3 USP12 SNCG TMEM248 ARGLU1 FBLN1 DYRK2 OTULIN MYBBP1A IPO5 TMEM123 NECAB3 BCL9L LMF2 FUNDC2 FGD6 RAD1 ERG MARK2 WNK4 RRAD LPCAT1 MYO5B CEP104 XRRA1 ENDOD1 SLC7A14 HLA-B ERBIN TBC1D4 LPAR1 FLG IFI27 TNFRSF10D CDKN1C MMP14 WSB1 LDOC1 RBM38 TOX2 ASH1L POSTN FADS2 MARCHF6 RIMS4 ARHGAP45 GIT1 SHC1 MOK DRP2 COLGALT1 RGS12 BRMS1 WDR75 NEFM FADS1 MELTF RABGAP1L G6PD ORMDL3 GNAI1 YTHDC1 TNK2 BMAL2 DCTN3 LRP1 RGS4 DOCK6 CCBE1 SLC1A5 HIP1 DNAJC21 ANKMY1 ZNF385A MRFAP1L1 TMEM132A BEX1 GGT5 ETFB FBLN5 IRF6 EGFR VCL GDAP2 STARD10 CD109 DDX23 DAP PPP2R5C SOCS5 KLC2 ARHGAP4 EDN1 GNG4 LAMP1 PRRC2A RHBDF2 HSPA12A C5orf22 PROCR CHPF SCYL1 LAMB3 BID NOSIP RSRC2 AFG3L2 ADO DROSHA PIM2 PRKAA1 SORT1 NXF3 ARIH2 CADM3 YWHAH ARLN TTYH3 ANPEP CAV2 NRP1 RHOB SEC14L1 PRPF19 PREPL MARCKSL1 TTC7B ITGA5 LAMB1 LRP5 PRMT2 RPS6KA2 ANKRD52 DONSON CD93 TNFAIP2 LMBRD2 LOX BDNF SSRP1 PTBP2 PDE4DIP MBD5 FRMD8 CTNNBL1 TGFB1 CHMP3 SAMD4A PCNX2 FAM168A PTPRS CFL2 CNDP2 ATP2A2 PLAT L3MBTL3 PDLIM5 NIPBL CRIM1 MID2 SLC7A5 SLC3A2 RALGDS NDUFA8 DDR2 PHGDH OSBP POLR1A ELOVL6 REEP2 NFRKB PATL1 H2AX PKIG GLUL CDH13 SERPINB7 LZTFL1 NRCAM LAPTM5 LCP1 GPNMB IGFBP3 CAV1 ABI3BP HSP90B1 MYT1 BACE1 ICE1 NBPF9 DYSF DNAH17 TAF1 RARRES2 TCEAL3 CCDC34 TCEAL4 BRIX1 RCAN1 THY1 WWTR1 LRP10 ERCC2 PDIA3 EP300 MPP1 DHRS3 NEXN NADK APLF BASP1 AK4 NDUFS6 TXNIP PDPN SFN CKAP5 SPOCK1 H2BC14 MYL9 CEP170B CA12 FAH CDH10

Column: JEV2-12-12304-s011.xlsx-RNA_GEC-name
Caption: S3; Figure S1, 80, 391, 218 and 132 enriched EV mRNAs (Tables S4 and **S5**)  Supplementary information  Click here for additional data file
Genes (435): RAB31 FGD1 SLC1A5 CASZ1 CDH13 UBALD2 CD93 GPN1 CADM3 COLGALT1 ARMC10 NES OTULIN THY1 ADO RBM3 CDK5RAP2 EP300 CETN2 POLR3H TIMP2 GABARAPL1 ZMIZ1 LRP5 ARLN PARVB GNAI1 PRRC2B FDFT1 CEP104 BMAL2 NTN1 RCAN1 BEX1 NDUFA8 MAPK12 STK38 SYNGR2 DRP2 DDR2 KANK1 MTIF3 SLC3A2 PLEKHB2 STIP1 ATXN2L JPH2 HCFC1 GDF15 DYRK2 EML1 LDOC1 PXDN NECAB3 FLG CD109 NDUFS6 ARHGAP45 RGS10 CLK1 SLC7A5 SLC7A14 NFRKB DRAXIN ZNF385A PPM1F NKIRAS2 RBM38 RMND1 LRP10 CUL4B ABCA2 OSBP2 MARK2 TBC1D4 ZNG1A ORMDL3 RBFA NUDT2 NADK OPTN NADK2 RPS6KA2 ATP2C1 PCMTD2 CYGB WWTR1 BTG3 PRMT2 IL33 HLA-C ARFRP1 MCAM DCTN3 TPM2 MOK TGFB1 TGFBI TMEM123 FAM120C ARNT ZNHIT6 IFI27 R3HDM2 DHRS3 BRMS1 ETFB TMEM132A RGS12 LAMC3 DNAJB4 GGT5 ASH1L ENDOD1 CREBBP NIPBL GOLPH3 ITGAM YWHAH WDR70 GLMP FAM162A ITPR3 PGAM1 LAPTM5 C1R L3MBTL3 SEC14L1 BID ASPH NNT NEXN FBLN5 PRPF19 CLPTM1 TTYH3 PDIA4 OSBP NFIC CEP170B TSPYL2 PDE4DIP PIM2 PNMA6E BRIX1 MELTF SLC12A7 PKIG REEP2 EHBP1L1 GTF3A NRP1 TPP1 FADS1 EPHA2 G6PD CCBE1 FUNDC2 MARCKSL1 SLC48A1 PLEKHN1 TNFAIP2 PPP1R3F POLR3G ERCC2 EXOC3 GDAP2 SCYL1 TNFRSF10D IGF1R HSPA12A SEC61A1 ECE1 RHOB DNAH17 TMEM248 PDLIM5 LCP1 HCLS1 TEAD1 POSTN WNK4 TNK2 GLUL ZNF544 COL6A1 PCNX2 PHGDH OSMR WDR75 TRPM4 MAN2B1 QSOX1 HSP90B1 PRPS1 PLXNB2 NAA10 MMP24 MT-ND3 NEFM CNDP2 ENG CRIM1 PLSCR4 GANAB GNG4 PLXNA1 NRCAM PDZD11 ITGAL ITGB3 RRAD HIP1 DROSHA LGALS3BP DYSF DAP TAF1 CDK6 MID2 CHPF GTPBP4 PPP2R5C VASN CPT1A FAH TRIM25 SDHA MARCHF6 RGS4 INTS13 ARGLU1 ITGA2 HRAS TCEAL3 FKBP9 ARIH2 C5orf22 KCTD12 SAC3D1 AARS1 LOXHD1 DVL3 CFL2 PREPL ADAMTS12 RAC2 VCL VAPB RAB9A BCL9L MBD5 RABGAP1L AK4 MPP1 NOSIP CES2 NUMA1 SLC41A2 DRAM1 KLC2 NOTCH2 TXNIP TMEM259 TFRC NABP1 FGD6 TMSB4X ABHD17A EGFR ARHGDIB FIBCD1 ANKMY1 FBXO25 NXF3 FILIP1L ANKRD12 EPAS1 TNC LAMB1 NUCB1 FAM168A RALGDS FRMD8 ELOVL6 TCF3 BDNF BASP1 DLG1 CCDC117 RNF40 MYT1 THBS2 PDIA3 IPO5 SAMD4A RND3 AFG3L2 PROCR RNMT SERPINB7 GOLIM4 OARD1 MYL9 ICE1 NDUFC1 MYO5B TXNL1 PTBP2 SEMA7A NR2F2 NBPF9 PROKR1 PATL1 ERG CCDC127 DYNC2I1 PRKAA1 TARS1 TAF7 MMP14 IL32 ABI3BP SFN TTC7B SNCG FBLN1 ESYT1 SOCS5 CAV1 GIT1 MRFAP1L1 TCEAL4 PLAT IRF6 NFX1 ITGA5 TSPAN17 FYCO1 LPCAT1 ANPEP LMBRD2 LOX CTNNBL1 CHMP3 SORT1 RSRC2 CDKN1C ARRDC4 CCDC34 YTHDC1 GPNMB HLA-B SSRP1 MAP3K14 AKAP13 DNAJC21 RHBDF2 FKBP1A PACS1 PAIP1 EPHB2 LAMA4 SPOCK1 CTTNBP2NL GOLM1 INPP5D LMF2 MLF1 CLPTM1L CMBL DDX23 LRP1 ATP2A2 CA12 BAG6 POLR1A MYBBP1A OXCT1 LZTFL1 YPEL5 XRCC1 PTPRS MEDAG FGF1 BTBD3 H2AX XRRA1 RAD1 USP12 ENAH CDH10 MMP24OS BACE1 LPAR1 CKAP5 ARHGAP4 LIFR DONSON ANKRD52 PRRC2A RIMS4 IGFBP3 ERBIN MT-ND2 SELENOW FMN2 CAV2 BSG H2BC14 LAMB3 DAG1 WSB1 TOX2 STARD10 PNRC1 MAFK ATOX1 FADS2 TNNT1 LAMC1 MRPS23 CALCOCO2 RARRES2 PDPN FOXP4 GLG1 LAMP1 SERPINH1 CHCHD7 URB1 EDN1 CEP120 SHC1 DOCK6

Column: JEV2-12-12304-s008.xlsx-Proteins_GEC-name
Caption: and 13, 8, 4 and 15 enriched EV proteins (Figure 6, Tables S6 and **S7**)  Supplementary information  Click here for additional data file
Genes (11): EFEMP1 PSMB2 PTX3 PSAP TXNRD1 CCN2 ABI3BP POSTN LTBP2 NUMA1 CSPG4

Column: JEV2-12-12304-s006.xlsx-RNA_no_GEC-Unnamed_0
Caption: S2 and S3; Figure S1, 80, 391, 218 and 132 enriched EV mRNAs (Tables **S4**)  Supplementary information  Click here for additional data file
Genes (639): PLIN2 MFGE8 RBM18 TMEM243 FAM168A ALG3 SPEN GNAI3 PIAS4 EXOC3 MLLT1 RAD1 RPS6KA1 SFN TNIK INO80D S100A1 DHRS3 CPT1A ALDH6A1 SERPINH1 PTBP2 SRRM2 GMFB ZMIZ1 PACC1 DLG1 ASH1L DUSP14 FKBP10 CDCP1 SAMD4A VCAN CD109 CEP104 RPL11 ARHGAP23 NBPF9 SEC61G AP1B1 BIRC6 CDC25B SNTA1 RPN2 DRAXIN TXNIP MRS2 HTRA1 SMTN PCYT1A CYTH3 RANBP1 TMEM123 HMGA1 TEAD1 PLEKHB2 ENAH HDAC9 ADGRL4 RNF26 MYH10 AK4 RAB9A MTA2 GTPBP4 LAMC1 GPX3 TGFBI CREB3L1 ZNF780B TRIOBP ADAM12 ANKRD36 MRPL57 RNF8 HYCC2 UROS GOLPH3 BASP1 ARPC3 CRIM1 LGALS3BP NCOR2 TNFAIP2 RARRES2 H2BC6 STYXL1 AARS1 HIP1 PABPC1 CDKN1C TTYH3 APLF MTPAP FN1 OARD1 RNMT ZNF506 SRD5A1 KLHL12 ZNF75A NUCB1 LMF2 LMNA GLI2 RHOD ATXN2L NOSIP HSPA12A PLBD2 GOLIM4 NOTCH2 FBLN1 PXDN YTHDC1 NME7 EP300 SMAD3 EPHA2 DHX37 TMEM132A TRIB3 EFEMP1 KRT19 RGS12 PIM3 RPL35A SCYL1 MMP14 CPLANE1 PTBP3 PRMT2 NUMA1 CELSR2 SEC61A1 RMND1 TNC TMEM9 TMEM14B TYMS CIC CYB5R3 RCN3 WDR75 EWSR1 TSKU TCF3 KIF3B ANKMY1 MICOS10 PLEKHG4B FBXO25 OTULINL ISOC2 RRBP1 LAMB1 IVNS1ABP RRAD ATP1A1 TGM2 SFMBT1 ATP1B3 FGD6 RAP2A CLIP3 QSOX1 SPARC FYCO1 NFKBIZ ADO CLK1 NEXN UFM1 PRPS1 HOMER2 NKIRAS2 C1QL1 KDM2A SLC48A1 PDIA4 BTBD6 SDHA STAT4 ANKRD11 BRMS1 CPSF1 MUS81 XRRA1 MARK2 SCARA3 PGAM1 ABAT FADS1 MAZ ANKRD12 TJP2 CCNC BRMS1L CLSTN2 SHROOM4 MCAM CZIB ABHD13 KLHL30 ORMDL3 ICE1 GMEB2 CYP27A1 ZNF544 DOP1B RPS27A TRIM25 GIT1 MMP7 BACE1 FOXP4 RPL7L1 PSMF1 CREBBP BRIX1 DIXDC1 NRCAM FILIP1L PLXNB2 GANAB C5orf22 PAK1 SLC7A5 PIM2 DHCR24 FBRS TAF7 CHMP3 PEX6 BCAR3 PLXNA1 EXOSC10 ATP10D DLD CMBL DRAM1 ZNF740 TMEM158 EGFR LAMB3 LZTFL1 COL1A1 CCDC34 ZNF608 MSL3 YWHAH VEGFB MAFK PRPF19 IMPACT RARS1 NFKBIE IL32 PAIP2B PPIB PCNX2 HABP4 NABP1 PAIP1 TARS1 MOCS2 GABARAPL2 VASN SLC7A14 PGM2L1 BTG3 RHBDF2 OST4 LARP1 HLA-C DPYSL3 ABCD4 GABARAPL1 MPHOSPH10 REEP2 SF3A1 GGH PRRC2A STIP1 PLEKHN1 RHOB IDH3A FKBP9 MACF1 NIPBL AKAP13 PIK3CD COBLL1 AFAP1 MAP3K14 TTC33 UBAC1 RPS6KA2 HEXB PRKAG1 CEP112 POLR1A DYRK1A CBX6 ARNT USP12 PACS2 PDLIM5 OSBP COX7A2L DROSHA UACA CSF1 LPCAT1 DYSF GTF2F1 TUBG1 AP3D1 JOSD1 PPP1R3C CALR RNASEH2B VPS50 LOX FRMD8 CALM3 CA12 ZNF580 HSP90B1 MARS1 NRP1 TACC1 RASSF2 CLPTM1L RNF11 PTPRS ARFGEF2 PNRC1 SCP2 ELL2 CEP170B ATP5F1A TMEM183A COPS7A ARF4 CCT5 SLC1A5 ARLN TPP1 PCNT NTN4 MAP1LC3A WDR70 SPOCK1 HDAC5 ARRDC4 RNF40 TLE5 WBP2 SORT1 PINK1 TYK2 FKBP5 POLR2A SIRT2 APOE MARCKSL1 ALDH1B1 MTURN PDIA3 LCP1 ATRNL1 MARCHF6 BEAN1 TP53BP2 CRELD2 THBS2 TFRC NEDD4L TNFRSF9 TNFRSF10D SUSD6 RRP1B GRK2 PDPN CAMSAP1 RELN TMEM63B STARD10 SYT11 SEC63 PGD SUCLA2 RNF20 VAPB GNPDA1 NPEPPS PRKAA1 YAP1 CCDC127 ECE1 SNX32 LAMP1 CTNNBIP1 INPPL1 RTN3 OPTN DNM2 STK11 GTSE1 ECPAS PDGFB ZNF568 LTBP2 LIMCH1 PDCD6 COLGALT1 RND3 GOLM1 SMOC1 MRPS30 SSRP1 RAB22A RAB1A UBE2L6 ABCA2 RALGDS IGF1R TGFB1 DDIT3 SH3PXD2A GPNMB PAM ATRX KDM3A SKP1 SP2 NDUFC1 PTMS TNFRSF10C DAG1 ANTXRL CNDP2 POLR1G CDK5RAP2 CEP250 APOL6 RHEX ALDH1L2 CTSA TXNL1 HCFC1 ANKRD52 PSTPIP2 SMYD3 RBM38 ECI2 ACER3 ELP2 IFNGR2 OTULIN ZBTB46 NAP1L1 FNTA CEP290 LRP11 ZNF205 RICTOR ORC4 DYNLT3 SRC BRD9 RBM17 WWTR1 ARIH2 STK38 BDNF DDX39B UBE4B IRF6 ELOVL6 OSMR CPAP ARHGAP22 HRAS GLMP FAM219A NR2F2 URB1 BSG DCAF17 ADGRG1 DCAF6 NNT TENT4A NOTCH1 SIPA1 PLAT SUGP2 PATL1 CELSR1 ZNF211 IGFBP3 GNAI1 RPL22 BCL9L HPRT1 NTN1 EPHB2 NPC1 BMAL2 DVL3 ITPR3 TEAD3 CD44 CSNK2A1 LUM ENTPD7 ITGA11 DPP4 RHOQ STMN3 P3H2 PURA KLC2 XPC PTK7 SHANK3 ITGB3 RASD1 ADAM19 DEPP1 AKT2 PHGDH NDRG3 SYNPO CTTNBP2NL TENM4 NCLN FIBCD1 SYNGR2 SUN2 RPUSD3 CHST3 PDE8A HSPA4L TPRG1L PACS1 MED16 TLCD5 PON2 LRP5 ALDH7A1 GNG4 SMAP2 PHF11 LRP1 PRNP SBNO1 GFPT1 YPEL5 NHSL3 FGFR1 SLC3A2 OTUB1 MLF1 B2M S100A11 BAG3 RPAP2 PREPL TMEM248 CHPF PYROXD2 DAZAP1 TSPAN17 RNF213 FLG C1R GLG1 DDX11 TXNDC17 HLA-B IFITM3 GPN1 RCAN1 CCDC117 MFAP2 ASCC2 WDR26 H1-10 SLC41A2 ASPH NDUFS6 NFIC NUDT3 CEP120 ERBIN LIFR SPINDOC MYO5B CD55 PPP1R37 RPL34 FEN1 ATP2C1 CDH10 ST3GAL1 LMBRD2 CTSB LIX1L SRGN PPIP5K2 DDX23 RPL22L1 SLC12A7 MAMDC4 ATP2B1 RAD23A SHOX2 AREG RPL26 LTBP1 DAP SMURF2 ANKRD36C ATP6V0D1 SFXN2 OMA1 MCC CDK6 SULT1C4 CAV2 CDC42BPG EHBP1L1 VPS13A ATP1B1 NFRKB EIF4G1

Column: JEV2-12-12304-s006.xlsx-RNA_no_GEC-name
Caption: S2 and S3; Figure S1, 80, 391, 218 and 132 enriched EV mRNAs (Tables **S4**)  Supplementary information  Click here for additional data file
Genes (639): WWTR1 TMEM14B SFMBT1 TRIM25 RNASEH2B MED16 PLEKHG4B MYO5B LMBRD2 TENT4A WDR26 HMGA1 RPUSD3 SRD5A1 TJP2 ABAT IRF6 FYCO1 BEAN1 NUDT3 CPAP PTPRS YWHAH TNFRSF10D ARHGAP22 NIPBL LIMCH1 SHOX2 ARLN TMEM183A CYTH3 TTYH3 POLR1G KRT19 COL1A1 MMP7 SSRP1 PABPC1 ADGRG1 RGS12 IGF1R ZMIZ1 CHPF SLC48A1 SLC41A2 PSMF1 TCF3 COX7A2L NFRKB GLG1 TGM2 CAV2 TMEM132A ALDH7A1 CDCP1 SORT1 CEP104 CTNNBIP1 CRELD2 TPRG1L STIP1 ZNF544 CBX6 NTN4 DYSF UBE2L6 PLXNA1 EPHB2 PPP1R3C ASCC2 BIRC6 TEAD1 ERBIN SUN2 GTSE1 DOP1B RNMT ZNF780B GTPBP4 PSTPIP2 MARK2 RRP1B TMEM63B TARS1 LMNA OTULINL CDK6 MAMDC4 APOE ECE1 TMEM248 RPL34 RPL22L1 NCLN ATP2B1 COBLL1 RHEX RRAD CYP27A1 PAIP2B PDE8A ASH1L HSP90B1 CDKN1C SDHA SUGP2 LCP1 ANKRD52 TYK2 ZBTB46 KDM2A OTUB1 BASP1 PAM RCAN1 WBP2 PIK3CD PPIB ZNF75A MRS2 HLA-B IGFBP3 PURA SERPINH1 EFEMP1 ATP2C1 TACC1 ANTXRL TXNL1 PIAS4 PRMT2 NRP1 CTTNBP2NL GNAI3 CREB3L1 C5orf22 TYMS SMAD3 OARD1 STMN3 ALG3 CCDC34 NKIRAS2 RNF40 ARRDC4 NRCAM LTBP1 SCARA3 CDK5RAP2 GOLIM4 XRRA1 PPP1R37 MAZ TSKU CTSA GABARAPL1 STK38 PLIN2 CCDC127 DLG1 ANKMY1 MPHOSPH10 CIC HYCC2 ENTPD7 GOLM1 TGFBI PCNT CTSB RBM38 CELSR1 HSPA12A PTMS LZTFL1 SEC61A1 OTULIN NHSL3 ATP1B3 TUBG1 NFIC CALR ARF4 CSNK2A1 RNF8 TMEM9 H1-10 DAP RHOQ DRAM1 UROS TXNIP SYNPO NBPF9 ITGB3 TPP1 AP3D1 CYB5R3 GGH TNFRSF10C GIT1 RNF11 CZIB ASPH SHANK3 ANKRD11 SKP1 BRIX1 DRAXIN CCT5 GNPDA1 NUMA1 SPOCK1 RAB9A LARP1 EGFR SRGN GLMP HOMER2 DPYSL3 SFN CEP290 ELP2 LUM SYNGR2 MFGE8 IL32 LOX RBM17 GTF2F1 FGFR1 XPC FGD6 ECPAS SP2 GLI2 FKBP10 ADAM19 CALM3 DDX23 TMEM158 UFM1 SRC PAIP1 ARPC3 KLHL12 ECI2 IMPACT TSPAN17 SAMD4A LIX1L BACE1 ST3GAL1 NDUFC1 CDC25B MTURN MSL3 ZNF740 RCN3 PEX6 BRD9 HSPA4L AKT2 HIP1 TNC SYT11 HLA-C LMF2 ALDH1L2 GPN1 CDC42BPG NAP1L1 ABCD4 LPCAT1 BDNF GANAB KLC2 EWSR1 AK4 SEC63 RAD23A CELSR2 USP12 HTRA1 CDH10 ADO PACS1 LAMC1 COPS7A OST4 RNF213 S100A11 RMND1 MCC CA12 FBRS THBS2 CPSF1 PACC1 RNF20 TNFRSF9 RALGDS MTPAP LRP11 LAMP1 PCNX2 GRK2 CCNC RHBDF2 STK11 PLBD2 SRRM2 MMP14 ZNF608 DDX11 INPPL1 PDCD6 BRMS1L ATRX IFITM3 DEPP1 ABHD13 BMAL2 NPC1 GABARAPL2 IDH3A CRIM1 FRMD8 KDM3A DCAF6 APOL6 NUCB1 C1R JOSD1 ANKRD12 SPINDOC SMYD3 ELOVL6 GNAI1 TNFAIP2 NOTCH2 RAP2A TEAD3 PRKAG1 PHGDH ADAM12 FOXP4 GMFB TLCD5 CPT1A FNTA IVNS1ABP HDAC5 DYRK1A DVL3 VPS50 SLC7A14 TNIK NME7 CSF1 FIBCD1 ZNF506 RPN2 TRIB3 STYXL1 GNG4 NOTCH1 RASD1 ZNF211 SMAP2 RARRES2 CHMP3 CD55 PXDN MRPL57 NTN1 BSG PPIP5K2 SPEN SHROOM4 SLC7A5 NR2F2 NEXN NNT CD44 PLAT RAB22A ADGRL4 NDUFS6 ISOC2 CLSTN2 ZNF205 FLG RBM18 SH3PXD2A ALDH1B1 PINK1 AREG BCL9L SUCLA2 LIFR OPTN SNX32 PRRC2B LRP1 FKBP5 FAM219A PAK1 EXOC3 GPNMB RPL35A AP1B1 DHCR24 PYROXD2 STAT4 MAP1LC3A FBXO25 YAP1 TMEM123 NEDD4L RND3 GMEB2 PDIA4 ATP1B1 SMOC1 SBNO1 EPHA2 YPEL5 PGM2L1 FN1 ICE1 SUSD6 PTBP3 PON2 ARNT ACER3 BTG3 MRPS30 DPP4 ATP5F1A CHST3 TMEM243 DROSHA RRBP1 RAD1 RELN TFRC CEP112 PDIA3 SLC12A7 DYNLT3 TAF7 GOLPH3 ABCA2 FBLN1 NABP1 PNRC1 DLD CAMSAP1 RPS27A PLXNB2 ANKRD36C SCP2 SCYL1 PCYT1A PHF11 RASSF2 VPS13A C1QL1 OMA1 HRAS TXNDC17 RHOD PTBP2 BTBD6 B2M PLEKHB2 MICOS10 URB1 MYH10 HDAC9 DIXDC1 LTBP2 SLC3A2 RPS6KA2 BRMS1 BAG3 VCAN S100A1 MFAP2 FEN1 FKBP9 ALDH6A1 RPL26 CMBL PGD LRP5 CPLANE1 DAZAP1 VASN ATP6V0D1 AFAP1 OSMR RPAP2 ATXN2L MT-ND2 RTN3 RNF26 HEXB DHRS3 SPARC PREPL BCAR3 CD109 ATP10D CLK1 NDRG3 PRKAA1 QSOX1 CNDP2 ATRNL1 ARFGEF2 FADS1 COLGALT1 ENAH ARHGAP23 RICTOR EIF4G1 OSBP SMURF2 YTHDC1 DAG1 STARD10 RPS6KA1 LGALS3BP MARCKSL1 RAB1A MLF1 VAPB IFNGR2 RHOB MT-ND1 UACA GFPT1 ORMDL3 EXOSC10 ANKRD36 FILIP1L PACS2 CREBBP DCAF17 UBE4B CEP170B PDGFB PDPN ZNF580 REEP2 TENM4 DUSP14 HCFC1 CEP120 PTK7 PROKR1 P3H2 VEGFB EP300 RPL11 WDR75 UBAC1 NFKBIE RANBP1 CLPTM1L ARIH2 MAP3K14 ITGA11 ITPR3 AKAP13 MACF1 PDLIM5 TRIOBP PRPS1 RPL22 SIPA1 AARS1 MUS81 SULT1C4 MCAM ATP1A1 SMTN HPRT1 KLHL30 TTC33 SIRT2 PATL1 EHBP1L1 DHX37 PGAM1 PLEKHN1 MAFK PIM2 ELL2 WDR70 TP53BP2 KIF3B RPL7L1 CCDC117 CEP250 NPEPPS HABP4 MOCS2 NCOR2 NOSIP PRNP RARS1 TGFB1 MARCHF6 SLC1A5 MTA2 ORC4 INO80D PRPF19 DDX39B TLE5 FAM168A PIM3 LAMB1 DDIT3 SEC61G DNM2 LAMB3 SNTA1 SFXN2 ZNF568 SF3A1 NFKBIZ CLIP3 POLR1A PRRC2A MLLT1 GPX3

Column: JEV2-12-12304-s005.xlsx-Sheet1-Unnamed_2
Caption: of EV‐proteins had been reported previously as present in EV from diverse biofluids (Tables S8–**S10**)  Supplementary information  Click here for additional data file
Genes (30): CSPG4 PLBD2 HNRNPUL2 PSMB2 LMNB2 CUL2 NUMA1 ABI3BP TXNRD1 PPP1CB CKM PTX3 SNED1 CSTA HEXB CTHRC1 BASP1 EFEMP1 CRIM1 TNFRSF11B KRT14 PSAP ERP44 LTBP2 PPP1CA EEF1G CCN2 POSTN C3 CLSTN2

Column: JEV2-12-12304.nxml--Gene_name
Caption: in human uEV are detailed in Table S1. Gene/protein functions in Tables 2 and **3**  Cell‐type‐enriched EV proteins also detected in human urinary extracellular vesiclesPodocytesPSMB2CUL2C3CSTAKRT14PLBD2ERP44MESANGIAL CELLSCKMCLSTN2CRIM1Proximal tubule cellsHEXBEEF1GPPP1CAPPP1CBBASP1HNRNPUL2Glomerular endothelial cellsEFEMP1PSAPPTX3LTBP2TXNRD1CSPG4
Genes (22): CRIM1 HEXB BASP1 LTBP2 EEF1G CSPG4 C3 CLSTN2 CKM KRT14 ERP44 HNRNPUL2 PTX3 PPP1CA PPP1CB PSAP PSMB2 CUL2 CSTA PLBD2 EFEMP1 TXNRD1
